Paper: PMC10077494
Gene lists read by software from the paper's tables and supplementary files (Rummagene). Names were converted to human gene symbols, whatever the organism studied; row order is not kept.

Column: Table_2.docx-0-Gene_symbol
Caption: The gene primers were designed by primer 5, and the sequences were shown in **Supplementary Table 2**  Click here for additional data file
Genes (5): GAPDH, OPTN, PTGS2, TOMM20, VDAC1

Column: Data_Sheet_1.xlsx-Supplementary_material_1-id
Caption: “mitophagy” in the PubMed. A total of 137 genes involved in mitophagy were obtained (**Supplementary material 1**)  Mitochondrial autophagy related genes  Click here for additional data file
Genes (130): AMBRA1, ARFIP2, ATF4, ATG12, ATG13, ATG14, ATG2A, ATG2B, ATG3, ATG4B, ATG4D, ATG5, ATG7, ATG9A, ATG9B, ATP13A2, ATP5IF1, BCL2L1, BECN1, BNIP3, BNIP3L, CAMKK2, CDC37, CERS1, CISD2, CSNK2A1, CSNK2A2, CSNK2B, CTSK, CTTN, DNM1L, EIF2AK3, FBXL4, FBXO7, FBXW7, FIS1, FOXO3, FUNDC1, FUNDC2, FZD5, GABARAP, GABARAPL1, GABARAPL2, GBA1, GSK3A, HAX1, HDAC6, HIF1A, HK2, HRAS, HTRA2, HTT, HUWE1, JUN, KRAS, LRBA, MAP1LC3A, MAP1LC3B, MAP1LC3B2, MAP1LC3C, MAPK8, MARK2, MFN1, MFN2, MITF, MRAS, MTERF3, MUL1, NRAS, OGT, OPTN, PARK7, PARL, PGAM5, PHB2, PINK1, PRKN, PTGS2, RAB7A, RAB7B, RB1CC1, RELA, RETREG1, RHOT1, RHOT2, RIMOC1, RNF41, RPS27A, RRAS, RRAS2, SLC25A4, SLC25A46, SLC25A5, SNX30, SNX7, SP1, SPATA18, SPATA33, SQSTM1, SRC, SREBF1, SREBF2, TAFAZZIN, TBK1, TFE3, TIGAR, TOMM20, TOMM22, TOMM40, TOMM5, TOMM6, TOMM7, TOMM70, TP53, TSC2, TSPO, UBA52, UBB, UBC, ULK1, ULK2, USP30, USP36, VDAC1, VPS13C, VPS13D, WDR45, WDR45B, WIPI1, WIPI2

Column: fnagi-15-1146660.nxml--Symbol
Caption: than 0.05. The four key DE-MRGs were used to construct a diagnostic prediction model. **Table 3**  Multivariate logistic regression analysis of four genes(Constant)OPTNVDAC1PTGS2TOMM20
Genes (19): ATG12, ATG2A, ATG5, MAP1LC3B, MFN1, PARL, PINK1, PTGS2, TOMM20, TOMM22, TOMM40, TOMM5, TSC2, TSPO, UBA52, UBB, UBC, VDAC1, WIPI1
